Paper: PMC4850119
Source: Rummagene, which extracts columns of genes from supplementary tables. Genes are given as human symbols even where the study used another organism, and not in the table's order.

Column: cbm-13-1-101.nxml--Cancer_type
Caption: **Table 2**  Summary of the effects of gene polymorphisms on the risk of various cancersBCCRCECGCPCHCRCPrCLC
Genes (5): GC, RGN, TCN1, PC, QPCT
